Gene lists read by software from the paper's tables and supplementary files (Rummagene). Names were converted to human gene symbols, whatever the organism studied; row order is not kept.

Genes (12): SF3B2, SF3B4, SNRPB2, SF3A1, PHF5A, SF3B5, SF3B3, SF3A2, SF3B6, SF3A3, SF3B1, SNRPA1
Column: 41467_2024_49002_MOESM1_ESM.pdf-140-Unnamed_2

Paper: PMC11144265
